Gene lists read by software from the paper's tables and supplementary files (Rummagene). Names were converted to human gene symbols, whatever the organism studied; row order is not kept.

Genes (30): RUNX1, TNF, DLG5, CTLA4, LTA, NOD2, TNFRSF1B, IL1B, VEGFA, IL4, STAT4, HLA-A, ITGAV, SLC22A4, MICA, CIITA, IL10, HAVCR1, MIF, IL13, FCRL3, PTPN22, MS4A1, IL6, BTLA, NFKBIL1, IL3, HLA-C, PADI4, HLA-B
Column: 1753-6561-3-S7-S75.nxml--Gene
Caption: The Illumina data set of GAW**1**  RA candidate genesPTPN22PADI4FCRL3FCGR3IL10TNFRSF1BIL1BITGAVSTAT4CTLA4BTLASLC22A4IL13IL3IL4HAVCR1VEGFHLADRB1MICAHLA-AHLA-BHLA-CLTANFKBIL1TNFOLIG3 - TNFAIP3IL6TRAF1-C5DLG5MS4A1MHC2TACARD15RUNX1MIF

Paper: PMC2795977
